Paper: PMC10047545
Source: Rummagene, which extracts columns of genes from supplementary tables. Genes are given as human symbols even where the study used another organism, and not in the table's order.

Column: pgen.1010680.s014.xlsx-S3_Table-Unnamed_8
Caption: **S3 Table**  For each GWAS coronary artery disease (CAD) locus, we report the number of variants in linkage disequilibrium (LD) for which we designed (Variants designed) and experimentally tested (Variants tested) at least 2 sgRNAs.The Variant saturation number is caculated by dividing Variants tested by Variants designed. "1" in the column Locus with 1 hit indicated that at least one of the variants tested was significant in the CRISPR screens. For each GWAS locus, we list the total number and identifiers of the hits in the CRISPR screens. We report the closest genes and the assigned biological pathways based on Klarin et al, Nature Genetics, 2017.(XLSX)  Click here for additional data file
Genes (63): SWAP70, ATP1B1, KCNK5, SERPINH1, LPL, ADAMTS7, FN1, PLPP3, ATP2B1, HDGFL1, PDGFD, BMAL1, COL4A2, CXCL12, ARHGAP26, GUCY1A1, ARHGEF26, TNS1, BCAP29, LMOD1, SH2B3, CDH13, KCNE2, COL4A1, PCNX3, FLT1, DDX59, HHIPL1, IL6R, DHX38, SMAD3, PHACTR1, ZC3HC1, HNF1A, NOS3, TRIB1, TDRKH, HDAC9, PARP12, RHOA, LPA, LDLR, EDNRA, ZEB2, PROCR, SCARB1, FGD5, UMPS, ANKS1A, CFDP1, RBPMS2, BCAS3, GOSR2, FGF5, TGFB1, LOX, JCAD, SORT1, SMG6, PMAIP1, PCSK9, LIPA, PECAM1

Column: pgen.1010680.s017.xlsx-S6_Table-Unnamed_1
Caption: **S6 Table**  Validation results for sgRNAs that were highlighted in the pooled CRISPR screens and selected for further characterization.For each SNP, we characterized the sgRNA with the best overall performance in the CRISPR screens. For each sgRNA, we combined results from 3–4 biological replicates. Within each replicate, we compared the overall distributions of the endothelial cell readouts (between SNP sgRNA and negative control sgRNA) using the Kolmogorov-Smirnov test (Fig 3B). To combine results across replicates and assess significance, we used a simple one-tailed Student’s t-test. MFI, mean fluorescence intensity from the flow cytometer.(XLSX)  Click here for additional data file
Genes (7): FES, MAT2A, MAP3K11, ZNF664, DHX38, ADAMTS7, CNNM2
